Source: Rummagene, which extracts columns of genes from supplementary tables. Genes are given as human symbols even where the study used another organism, and not in the table's order.

Genes (37): ABCC4, ADAMTS7, ANKH, ARHGEF10, BCAS3, CDC42BPA, CDH3, CSPP1, CTNNAL1, DENND4C, EMID1, EPAS1, HAUS8, IGF2BP2, INS-IGF2, KPNA1, MIPOL1, MYEF2, MYH15, NBR1, PBX1, PI4KA, PMP22, POLDIP2, PRR11, PRRG1, PTPN9, PTPRD, RIF1, RIOK3, TICRR, TLCD4, TLE1, TRMT11, WDR76, WWC2, YOD1
Column: 12920_2022_Article_1163.nxml--Host_gene
Caption: one healthy were collected in our study. Sino human ceRNA array V3.0 which includes 53,6**2**  Microarray analysis of differential expressed circRNAs in 5 CP children compared with their healthy twinsEMID1MYH15ABCC4INS-IGF2DENND4CHAUS8MIPOL1PTPN9C15orf42KPNA1CDC42BPAIGF2BP2CTNNAL1CSPP1POLDIP2WDR76MYEF2NBR1EPAS1WWC2TLE1PRRG1ADAMTS7PBX1TMEM56ANKHPRR11CDH3ARHGEF10RIF1BCAS3RIOK3YOD1PMP22PI4KATRMT11PTPRD

Paper: PMC8783515
